Paper: PMC10994227
Source: Rummagene, which extracts columns of genes from supplementary tables. Genes are given as human symbols even where the study used another organism, and not in the table's order.

Column: MOL2-18-918-s002.xlsx-Table_S1-Table_S1_Ceftriaxone-binding_proteins_and_protein_ID_scores_from_RB170_after_ceftriaxone_treatment
Genes (133): NBEA, ZAR1L, ASPM, ZNF865, SLC25A5, DEFB136, NDRG4, SMCHD1, PGS1, MGRN1, ESYT2, PHLPP2, LMTK1, COL11A2, SAMD10, ZBTB5, SP100, COL24A1, LGALS2, PCBP2, NDUFA9, ASAP3, RAB7B, HLA-C, CYP2J2, ZNF621, APOL1, TACC2, FBXO22, NELL2, SYNE4, ECHDC2, GFAP, HCFC1, SLC18A1, CCDC144A, MTMR10, DNAH8, MDM2, TP53I11, ANKRD18B, ADNP2, DNTT, KCTD2, ATOSA, HLA-F, UTY, LRRC45, GNAS, HECTD4, DHRSX, NHSL3, PPP6R3, TMEM163, TBC1D30, USP51, SETX, MT-CYB, OVCH1, RGSL1, HIVEP2, IQCF1, SPATA18, DDX54, CHI3L2, ERC1, ANAPC7, DDX5, DOT1L, COG1, PRMT5, AFDN, EML1, STING1, DHX9, ATP6V0B, ZYX, NUAK1, CDKAL1, PCSK1, CKAP5, TUBA1C, NGEF, SLIRP, DDX3X, LCORL, ANKRD52, LRGUK, VTI1B, IPO7, KRT1, PDE1B, G0S2, DTHD1, NONO, TNS1, ZNF514, H2AB1, THNSL2, RANBP6, PSG1, ZNF335, CAPN3, DSP, NUMA1, GADL1, NEDD4, BRCA2, TCEAL6, OOSP1, RPS5, TRPC6, OR10R2, FAM177A1, HMGB3, CENPF, RNF213, MT-ATP6, PAEP, CACNA2D4, MROH2A, SDHD, NCOA6, SIGLEC15, PDSS1, WDR41, P2RX5, NRXN3, HNRNPH1, GTF2IRD1, EPCAM, CEP57, SFPQ

Column: MOL2-18-918-s002.xlsx-Table_S1-Unnamed_2
Genes (113): SEMA3G, DOT1L, VTI1B, DHRSX, NBEA, IQCF1, ATP6V0B, ZNF865, COL24A1, ANKRD18B, ZYX, NONO, SPATA18, ATOSA, PGS1, NUMA1, SLIRP, ZNF514, SVEP1, FAM177A1, KRT1, SP100, CDKAL1, SIGLEC15, ZAR1L, DENND4A, WDR41, DNTT, CHI3L2, NGEF, TNS1, TBC1D30, NRXN3, DDX5, MTMR10, GPRIN1, FBXO22, NDRG4, RANBP6, TCEAL6, OOSP1, GCC2, USE1, RPS5, CACNA2D4, CENPF, SAMD10, ESYT2, CKAP5, CEP57, ANKRD52, HLA-C, HMGB3, STING1, FAM9C, ASPDH, USP51, SLC18A1, CYP2J2, THNSL2, RAB7B, DNAH8, LGALS2, HNRNPH1, LRGUK, DHX9, NHSL3, SMCHD1, TRAPPC14, G0S2, NCOA6, OVCH1, CAPN3, TP53I11, NDUFA9, SDHD, HECTD4, HCFC1, MT-CYB, TRNT1, COL11A2, APOL1, ERC1, IPO7, EML1, KCNIP2, TUBA1C, DEFB136, PDE1B, MROH2A, TRPC6, PCBP2, ADNP2, GADL1, SETX, PCSK1, RP1L1, NELL2, DSP, LMTK1, NEDD4, MGRN1, GTF2IRD1, TACC2, TMEM163, RPUSD3, PDSS1, EPCAM, ZNF335, DTHD1, SFPQ, MDM2, RGSL1

Column: MOL2-18-918-s002.xlsx-Table_S1-Unnamed_4
Genes (102): ADNP2, TUBA1C, DHRSX, DHX9, WWC1, STING1, TCEAL6, COL24A1, NONO, NEDD4, APOL1, TP53I11, DSP, GNAS, KCNIP2, NUAK1, LRGUK, DDX5, NGEF, GTF2IRD1, BRCA2, EPCAM, PDE1B, THNSL2, IQCF1, CTCF, MRPL1, TACC2, PHLPP2, ATP6V0B, PGS1, TRPC6, SLC18A1, GADL1, HMGB3, MT-CYB, GCC2, SP100, HCFC1, ASPDH, SAMD10, ESYT2, ZNF335, CENPF, DNAH8, NCOA6, FBXO22, PCBP2, RPUSD3, ANKRD18B, NDUFA9, SLIRP, TMEM163, CYP2J2, FAM9C, NHSL3, RANBP6, OOSP1, TRAPPC14, NRXN3, COL11A2, ZNF865, USP51, RPSA, SVEP1, SPATA18, DEFB136, ASPM, ZNF514, RGSL1, MTMR10, DTHD1, DDX3X, ATOSA, ZYX, CDKAL1, LGALS2, PPP6R3, RPS5, TXLNB, FAM177A1, PDSS1, HIVEP2, ANKRD52, OR10R2, HLA-C, SETX, MGRN1, RP1L1, CKAP5, GFAP, NBEA, RIPK1, NDRG4, PCSK1, ANAPC7, CAPN3, TNS1, OVCH1, UTY, VTI1B, DDX54

Column: MOL2-18-918-s002.xlsx-Table_S1-Unnamed_6
Genes (102): TSLIG3A, CKAP5, GNAS, WDR41, HSPB6, ERC1, VTI1B, EML1, MTMR10, ADNP2, MGRN1, DEFB136, MT-CYB, MDM2, STING1, ASPDH, SP100, FBXO22, TRAPPC14, SLC18A1, ASPM, MT-ATP6, NBEA, RANBP6, ANKRD18B, IQCF1, HNRNPH1, SFPQ, ZNF514, GFAP, LMTK1, DTHD1, GADL1, DOT1L, ZNF621, NDUFA9, CACNA2D4, SMCHD1, ZNF335, ZNF395, DNTT, OVCH1, RP1L1, WWC1, HMGB3, UTY, TUBA1C, OR10R2, BRCA2, HCFC1, PHLPP2, DHRSX, MROH2A, TNS1, PCSK1, TRPC6, CCDC144A, NGEF, APOL1, TCEAL6, PRMT5, KRT1, ZYX, NONO, CENPF, ANKRD52, TRNT1, HECTD4, HLA-C, TMEM163, PCBP2, AFDN, NDRG4, PDE1B, NEDD4, CDKAL1, TP53I11, OOSP1, GCC2, ATOSA, SPATA18, THNSL2, G0S2, PPP6R3, NCOA6, SLIRP, RNF213, PGS1, RPS5, DSP, TACC2, LRRC45, DDX3X, SAMD10, SDHD, USP51, CYP2J2, DNAH8, LCORL, RAB7B, ZNF230, ESYT2

Column: MOL2-18-918-s002.xlsx-Table_S1-Unnamed_8
Genes (125): SPATA18, ESYT2, SEMA3G, HECTD4, KCNIP2, DTHD1, EML1, ANAPC7, MDM2, VTI1B, DDX5, PCBP2, ZNF335, CKAP5, TRAPPC14, NGEF, DDX3X, ASPM, RANBP6, DDX54, THNSL2, CDKAL1, SYNE4, ZYX, ECHDC2, TNS1, DEFB136, KRT1, ERC1, NELL2, SETX, LRGUK, ZNF621, CHI3L2, IQCF1, LGALS2, ASAP3, NUAK1, EPCAM, P2RX5, PGS1, SVEP1, TSLIG3A, NUMA1, CENPF, G0S2, NCOA6, PAEP, ANKRD52, BRCA2, HLA-C, SLC18A1, RAB7B, CCDC144A, USP51, FBXO22, APOL1, FAM177A1, WWC1, CCL13, WDR41, GTF2IRD1, TRNT1, GFAP, NEDD4, TCEAL6, KCTD2, CEP57, TBC1D30, COL24A1, SMCHD1, RPS5, ZNF514, OOSP1, MTMR10, LRRC45, TUBA1C, HNRNPH1, CYP2J2, NDRG4, PRMT5, ZAR1L, DHX9, HCFC1, RP1L1, PHLPP2, COL11A2, LMTK1, PCSK1, MROH2A, TRPC6, NHSL3, MT-CYB, STING1, HMGB3, HLA-F, PDSS1, SLC25A5, MGRN1, DSP, UTY, SAMD10, NRXN3, PDE1B, CAPN3, DNAH8, TMEM163, ATOSA, MRPL1, SLC5A7, ADNP2, NONO, NBEA, ANKRD18B, SIGLEC15, CTCF, SLIRP, TP53I11, PLEC, GADL1, SFPQ, ASPDH, SP100, ATP6V0B, FAM9C

Column: MOL2-18-918-s002.xlsx-Table_S1-Unnamed_10
Genes (124): ZAR1L, FBXO22, SVEP1, ADNP2, BRCA2, TRAPPC14, RAB7B, GADL1, KCNIP2, TUBA1C, G0S2, SLC5A7, DDX5, SLIRP, DEFB136, PCSK1, ERC1, MDM2, NEDD4, CENPF, ANKRD18B, FAM177A1, MGRN1, DHRSX, PCBP2, SP100, CYP2J2, MRPL1, CTCF, LRRC45, TP53I11, HLA-C, HECTD4, MROH2A, ASPM, SYNE4, NDRG4, CCDC144A, PRMT5, THNSL2, DOT1L, PDE1B, ANKRD52, SEMA3G, MLXIP, ANAPC7, ZYX, NDUFA9, STING1, RNF213, RGSL1, NRXN3, RANBP6, PPP6R3, MT-CYB, DDX3X, ZNF335, CKAP5, ATP6V0B, SDHD, CEP57, SMCHD1, EPCAM, LMTK1, NELL2, RPS5, DTHD1, UTY, SLC25A5, DENND4A, VTI1B, CHI3L2, SLC18A1, TCEAL6, OOSP1, NONO, ASAP3, KRT1, NUMA1, NHSL3, GTF2IRD1, GCC2, RP1L1, NCOA6, TRNT1, ZNF514, DDX54, DHX9, SAMD10, DSP, ECHDC2, TSLIG3A, COL11A2, FAM9C, HMGB3, APOL1, ZNF621, SETX, LRGUK, ZNF865, PGS1, SPATA18, EML1, TNS1, TMEM163, CDKAL1, USP51, PAEP, HNRNPH1, IQCF1, ATOSA, LGALS2, MTMR10, CAPN3, NBEA, MT-ATP6, TRPC6, DNAH8, RPUSD3, OVCH1, ASPDH, GFAP, PDSS1, ESYT2

Column: MOL2-18-918-s002.xlsx-Table_S1-Unnamed_12
Genes (109): SLC5A7, HSPB6, TMEM163, ZNF514, NGEF, RPSA, FBXO22, DENND4A, HMGB3, SLIRP, GADL1, G0S2, TUBA1C, SLC18A1, AJUBA, TSLIG3A, CKAP5, ERC1, COL11A2, VTI1B, PCBP2, CENPF, IPO7, DDX54, ATP6V0B, GCC2, SLC25A5, TACC2, DHRSX, WWC1, ZYX, RPS5, NONO, PGS1, OVCH1, SETX, UTY, ATOSA, CDKAL1, NUAK1, IQCF1, NCOA6, MT-CYB, CYP2J2, THNSL2, NEDD4, SDHD, MGRN1, PSG1, LGALS2, USP51, ANKRD52, DEFB136, GTF2IRD1, DDX3X, DSP, PDE1B, SMCHD1, ZNF865, DDX5, NRXN3, NELL2, LRRC45, NDUFA9, SYNE4, LCORL, HNRNPH1, CAPN3, P2RX5, KCNQ2, FAM177A1, STING1, ANKRD18B, TRPC6, DTHD1, ASPDH, FAM9C, EPCAM, SVEP1, ADNP2, SEMA3G, ECHDC2, ESYT2, MRPL1, ASAP3, MT-ATP6, SPATA18, RGSL1, CACNA2D4, NDRG4, GFAP, TCEAL6, SAMD10, HCFC1, ZNF335, HLA-C, TP53I11, TRAPPC14, LMTK1, TRNT1, GNAS, OOSP1, TNS1, DNTT, MTMR10, AFDN, MDM2, BRCA2, RANBP6
